Paper: PMC8453161
Source: Rummagene, which extracts columns of genes from supplementary tables. Genes are given as human symbols even where the study used another organism, and not in the table's order.

Column: fimmu-12-676386.nxml--Gene
Caption: included as an internal control. The primer sequences of the genes are shown in **Table 1**  The primer sequence of the geneCARD11RELBBCL2NFKB2TNFAIP3CCND3PRDX1ACTIN
Genes (7): BCL2, CARD11, CCND3, NFKB2, PRDX1, RELB, TNFAIP3
